Gene lists read by software from the paper's tables and supplementary files (Rummagene). Names were converted to human gene symbols, whatever the organism studied; row order is not kept.

Genes (5): ANGPTL3 APOB APOC3 CETP LPL
Column: medi-103-e40194-s001.xlsx-Supplementary_Table_7-Genetic_variants

Genes (6): ANGPTL3 APOC3 CETP HMGCR LPL PCSK9
Column: medi-103-e40194-s001.xlsx-Supplementary_Table_8-Genetic_variants

Paper: PMC11520985
